Gene lists read by software from the paper's tables and supplementary files (Rummagene). Names were converted to human gene symbols, whatever the organism studied; row order is not kept.

Genes (14): ADAMTS18, BBX, BRAF, CDKN2A, CSMD1, FHL2, GOLGA5, GRIK4, IL1R2, IMPG1, SGCZ, SLCO1B1, SP4, SPAG17
Column: mmc2.xlsx-ST1-Unnamed_2

Genes (299): ABCA13, ABCB4, ABHD2, ACE, ADGRF1, ADGRV1, ADNP, AFTPH, AGPAT4, AKAP5, ANKH, ANKRD1, ANKS1A, AP5Z1, APH1B, APOC1, AQR, ARAF, ARHGAP30, ARSD, ASMTL, ASXL1, ASXL2, ATAD2, ATF7IP, ATG101, ATL1, ATP8B4, BAZ2A, BCAP31, BCL2, BOLL, BRWD3, C2orf72, C6orf132, CAPN9, CARD19, CASC3, CASP1, CCDC30, CD2, CDKN1B, CEBPA, CFAP65, CFHR2, CIBAR2, CMIP, CMPK2, CNNM3, COL12A1, CPAP, CPLANE1, CREBBP, CRTAC1, CTCF, CTDNEP1, CXCR4, CYRIB, DACT1, DAPP1, DCTN5, DDX24, DDX3X, DHRS7, DIDO1, DNAAF5, DOT1L, DPP9, DRICH1, DSP, DTX4, DUOX2, DUS1L, EEF1AKMT1, EID2, EIF2AK3, EP300, EPHB4, ERBB3, ESPL1, ESPNL, EZH2, F5, F8, FAM167B, FAM193A, FAM217B, FASN, FBXO22, FPGS, FUT4, GLS, GON4L, GRK2, GRM4, HAP1, HECTD4, HIVEP1, HOOK1, HS3ST3A1, HSD17B12, HTR2A, IFI44, IFT74, IGSF10, IKBKB, IKZF3, IL11, IL7R, INVS, IPCEF1, IPO11, IQCN, IRX3, ITCH, ITPKB, JMJD4, KCTD5, KDM1A, KDM5C, KDM6A, KIF5B, KLF16, KLHL21, KMT2C, KRT38, LCN8, LDB1, LRRC36, LTBP1, MAGEL2, MAP3K5, MAPK14, MAPKAPK2, MBD2, MEFV, MGA, MIA3, MIPOL1, MNT, MOV10L1, MRPS16, MS4A6A, MSH6, MYBBP1A, MYEOV, MYO9B, MYOCD, MYZAP, NAGK, NBEAL1, NDP, NEIL3, NF1, NIN, NIPBL, NKTR, NOL8, NOTCH1, NR1D1, NR3C1, NRXN1, NSD2, NT5C2, NTN3, OGT, OR4C12, PADI1, PAX5, PBRM1, PCBP2, PDHB, PDZD7, PELP1, PFDN6, PFKFB3, PHF6, PIEZO1, PIK3CD, PIK3R1, PIK3R3, PLEKHG5, PLEKHO1, PNN, POLR2E, POU3F2, PPP1R3F, PRKAR1A, PRKCE, PRKCZ, PROX2, PRRC2B, PTEN, PTK2, PTPN13, PTPRF, PTPRK, RAG2, RAMP2, RBPMS2, RCL1, RLIM, RMP64, RNF207, RNF215, RPAP3, RPL5, RPS23, SACK1B, SCAF4, SCN1A, SEMA3G, SEMA4F, SEPTIN4, SETD2, SH2B3, SHANK2, SLC25A4, SLC26A8, SLC35A5, SLC38A5, SLC51B, SLC7A1, SLC7A9, SLC9C1, SLFNL1, SMC3, SON, SOWAHC, SPATA6L, SSBP2, ST6GALNAC1, STAB2, SYCE1, SYN2, TAL1, TARDBP, TBL1XR1, TCF3, TDRD6, TET3, TICAM1, TIGD1, TMEM163, TMEM220, TMEM245, TMTC4, TNFRSF21, TNRC18, TOPAZ1, TP53, TRHDE, TRIM33, TRIM56, TRIP12, TRMT13, TRMT9B, TSLIG3A, TSPAN15, TTC24, TTC32, TTLL12, TTN, TYMS, U2AF2, UBA1, UBA2, UBE2D3, UHRF1, USP1, USP6NL, USP7, UTRN, VAT1, VILL, VPS13C, VSIG10, VSX1, WSB1, XBP1, XK, YKT6, YPEL5, YRDC, ZBTB42, ZCCHC2, ZFP36L2, ZMIZ1, ZNF219, ZNF236, ZNF320, ZNF367, ZNF423, ZNF425, ZNF428, ZNF445, ZNF528, ZNF554, ZNF860
Column: mmc8.xlsx-ST7-Unnamed_11

Genes (51): ADD3, ARID1B, ARID2, ARID5B, ATF7IP, ATRX, BCR, BRAF, BTG1, BTLA, CD200, CDKN2A, CTCF, EBF1, ELF1, ERG, ETV6, FOXO1, HLF, IKZF1, INO80, INO80D, KDM6A, KMT2A, LCOR, LEF1, LEMD3, MSH2, MSH6, MYC, NCOA6, NF1, NOTCH1, NR3C1, NR3C2, OCA2, PAX5, PBX1, PTEN, RAD21, RAG1, RB1, RUNX1, STAG1, STAG2, TBL1XR1, TCF3, TOX, TP53, UHRF1, XBP1
Column: mmc9.xlsx-ST8-Unnamed_7

Genes (338): ABL1, ABL2, ACIN1, ACTB, ACVR1, AFDN, AFF1, AFF4, AKT1, AKT2, AKT3, ALK, AMER1, APC, ARID1A, ARID1B, ARID2, ASXL1, ASXL2, ATF7IP, ATM, ATRX, BAP1, BAZ1A, BCL11B, BCL2, BCL6, BCL9, BCOR, BCORL1, BCR, BEND2, BRAF, BRCA1, BRCA2, BRPF1, BTG1, CALR, CBFA2T3, CBFB, CBL, CCND1, CCND2, CCND3, CD19, CD200, CD22, CD33, CDC73, CDH1, CDK4, CDK6, CDKN1B, CDKN1C, CDKN2A, CDKN2B, CDKN2C, CEBPA, CHD4, CHD7, CHEK1, CHEK2, CIC, CNOT3, CREBBP, CRLF2, CSF1R, CSF3R, CTCF, CTNNB1, CUX1, CXCR4, CXXC5, DAXX, DAZAP1, DDX3X, DEK, DGCR8, DHX15, DICER1, DIPK1A, DMBT1, DNM2, DNMT3A, DROSHA, EBF1, EED, EGFR, ELF1, ELL, EP300, EPOR, ERBB2, ERBB3, ERBB4, ERG, ETV6, EWSR1, EZH2, EZHIP, FBXO11, FBXW7, FGFR1, FGFR2, FGFR3, FGFR4, FLI1, FLT3, FOXO1, FOXR2, FPGS, FUBP1, FUS, GATA1, GATA2, GATA3, GLI1, GLI2, GLIS2, GNA11, GNA13, GNAQ, GNAS, GNB1, GSE1, H3-3A, H3-3B, HDAC7, HLF, HNRNPUL1, HOXA10, HOXD13, HRAS, ID3, IDH1, IDH2, IKZF1, IKZF2, IKZF3, IL3RA, IL7R, INO80, JAK1, JAK2, JAK3, KBTBD4, KDM5A, KDM6A, KIAA1549, KIT, KLF4, KMT2A, KMT2D, KRAS, LEF1, LMO1, LMO2, LYL1, MAP2K1, MAP2K2, MAP2K4, MAP3K14, MAP3K4, MAP3K8, MAPK1, MAX, MDM2, MDM4, MED12, MEF2D, MEN1, MET, MGA, MLF1, MLH1, MLLT1, MLLT10, MLLT3, MN1, MPL, MSH2, MSH6, MTOR, MUTYH, MYB, MYBL1, MYC, MYCN, MYH11, MYOD1, NCOR1, NDE1, NF1, NF2, NIPBL, NKX2-1, NONO, NOTCH1, NOTCH2, NPM1, NR3C1, NR3C2, NRAS, NSD1, NSD2, NT5C2, NTRK1, NTRK2, NTRK3, NUP214, NUP98, NUTM1, NUTM2A, NUTM2B, P2RY8, PAX3, PAX5, PAX6, PAX7, PBX1, PDGFRA, PDGFRB, PDS5B, PHF23, PHF6, PHIP, PICALM, PIK3C2G, PIK3CA, PIK3CB, PIK3CD, PIK3CG, PIK3R1, PIK3R2, PLAG1, PMS2, POLE, PPM1D, PRKAR1A, PRPS1, PRPS2, PTCH1, PTEN, PTPN11, PTPN2, PTPRD, QKI, RAD21, RAD50, RAF1, RAG1, RAG2, RB1, RBM15, RCSD1, RELA, RET, RHOA, RIT1, ROS1, RPL10, RPL11, RPL22, RPL5, RUNX1, RUNX1T1, SAMD9, SAMD9L, SDHA, SDHB, SEPTIN2, SEPTIN5, SEPTIN6, SETBP1, SETD2, SF3B1, SH2B3, SH2D2A, SHANK2, SHH, SIX1, SIX2, SMAD4, SMARCA2, SMARCA4, SMARCB1, SMC1A, SMC3, SMO, SOS1, SPI1, SSBP2, STAG1, STAG2, STAT5B, STAT6, STK11, STMN1, SUFU, SUZ12, TACC1, TAF15, TAL1, TAL2, TBL1XR1, TCF3, TCF4, TCF7, TERT, TET2, TFAP4, TLX1, TLX3, TP53, TPM3, TSC1, TSC2, U2AF1, U2AF2, UBA2, UBTF, USP2, USP7, USP9X, VHL, WAC, WT1, XBP1, XPO1, YAP1, ZBTB7A, ZC3HAV1, ZEB2, ZFP36L2, ZIC1, ZMYM3, ZMYM4, ZNF384
Column: mmc11.xlsx-ST10-Table_S10_List_of_339_cancer_driver_genes_with_repeat_Indels_studied_in_this_work_Related_to_Figure_4

Paper: PMC12903382
